Paper: PMC12215044
Gene lists read by software from the paper's tables and supplementary files (Rummagene). Names were converted to human gene symbols, whatever the organism studied; row order is not kept.

Column: bt-33-4-680.nxml-Table_1-Gene
Genes (6): IL2, IL4, IL6, MMP13, MMP3, PTGS2
